Gene lists read by software from the paper's tables and supplementary files (Rummagene). Names were converted to human gene symbols, whatever the organism studied; row order is not kept.

Genes (8): NR1H4, CYP19A1, FABP6, CYP11A1, STAR, GAPDH, NR0B2, HSD17B1
Column: jrd-65-047.nxml--Gene
Caption: 2-Rev for FXRα2, β-Fwd and 1-Rev for FXRβ1, and β-Fwd and 2-Rev for FXRβ2 (**Table 1**)  Primer sequences used in the present studyFXRβ-Fwd1-Rev2-Revex8-Fwdex9-RevSHPReverseFABP6STARCYP19A1HSD3BCYP11A1HSD17B1GAPDH

Paper: PMC6379767
